Gene lists read by software from the paper's tables and supplementary files (Rummagene). Names were converted to human gene symbols, whatever the organism studied; row order is not kept.

Genes (1790): A2ML1, AAR2, AASDH, ABAT, ABCA1, ABCA3, ABCA4, ABCA8, ABCC12, ABCC6, ABCF2, ABCG8, ABHD12B, ABHD15, ABHD5, ABI1, ABTB2, ACACB, ACADL, ACADVL, ACAN, ACAT1, ACBD7, ACER1, ACER2, ACER3, ACOX3, ACRBP, ACSL3, ACSL6, ACTBL2, ACTN2, ACTN4, ACVR1, ACVR2B, ADAM10, ADAM19, ADAMTS1, ADAMTS3, ADAMTSL2, ADAR, ADARB1, ADCK2, ADCY2, ADCY7, ADCY9, ADGRE3, ADGRG5, ADGRL2, ADGRL4, ADHFE1, ADIPOR2, ADNP, ADNP2, ADPRM, ADRA1A, ADRB2, AFAP1, AFAP1L1, AFF2, AFF3, AGAP1, AGAP4, AGO1, AGT, AGTPBP1, AHCYL1, AHNAK, AK2, AK8, AKAIN1, ALDH6A1, ALDH9A1, ALG5, ALK, ALKAL2, ALOX15, ALOXE3, ALPK2, AMFR, AMMECR1L, AMOTL1, AMPD3, AMY2B, ANAPC10, ANGPT1, ANGPTL1, ANGPTL7, ANKEF1, ANKRD10, ANKRD24, ANTXR1, ANXA13, ANXA4, ANXA6, AOAH, AOPEP, AP1G2, AP1S1, AP3S1, AP4B1, APBB3, APC, APEX1, APIP, APLN, APOBEC3D, APOL1, AQP9, AREL1, ARFGEF2, ARGFX, ARHGAP17, ARHGAP32, ARHGAP35, ARHGAP42, ARHGEF11, ARHGEF25, ARHGEF28, ARK2C, ARL13A, ARL17A, ARL4C, ARL8B, ARMCX5, ARMCX5-GPRASP2, ARSA, ARSK, ART1, ARVCF, ASB7, ASCC2, ASPH, ASPHD2, ASPRV1, ASTN1, ATF6B, ATG5, ATIC, ATP13A3, ATP13A5, ATP1A1, ATP1B1, ATP1B3, ATP2B4, ATP5PF, ATP6V0A1, ATP6V0E2, ATP6V1H, ATP8A1, ATP8A2, ATP8B4, ATP9A, ATP9B, ATPAF2, ATXN10, ATXN1L, ATXN7L2, AUP1, AXIN2, AXL, B3GALT5, B3GNT2, B3GNT5, B4GALNT2, B4GALNT3, B4GALT7, BABAM2, BACE1, BACE2, BANF1, BAZ1A, BAZ2A, BCAR3, BCAS1, BCCIP, BCKDHA, BCL2, BCL2L1, BCL3, BDKRB2, BEND5, BFSP1, BICRAL, BMP1, BMP7, BMS1, BOC, BOLA3, BPI, BRPF3, BST1, BTBD10, BTBD16, BTBD3, BTN2A1, BTNL2, BUD31, BZW2, C12orf43, C16orf89, C1QTNF7, C1S, C1orf198, C20orf173, C22orf15, C2CD4B, C2CD4D, C8orf33, C8orf34, C8orf76, C9orf152, CA10, CA12, CAB39L, CABP1, CACNA1E, CADM3, CADPS2, CALU, CAMK1G, CAMLG, CAMTA2, CAND2, CAPN9, CAPZB, CASP7, CASP8, CASQ1, CASQ2, CATSPER2, CBR1, CCAR1, CCDC13, CCDC149, CCDC169, CCDC169-SOHLH2, CCDC170, CCDC171, CCDC175, CCDC33, CCDC42, CCDC50, CCIN, CCKAR, CCL24, CCL26, CCND2, CCNJL, CCNK, CCNY, CCR1, CCR6, CCT5, CD101, CD163, CD2AP, CD33, CD36, CD40, CD86, CD8B, CD93, CDC23, CDC25A, CDC42EP3, CDCA7, CDCA7L, CDH1, CDH12, CDH17, CDH26, CDK14, CDK15, CDK5RAP1, CDK5RAP3, CDKL1, CDON, CDR2, CDRT4, CEACAM3, CELA1, CELF1, CENPC, CENPN, CENPS-CORT, CEP295, CEP85L, CERKL, CETN1, CFAP45, CFAP57, CFAP74, CFP, CGN, CHAF1A, CHCHD10, CHCHD3, CHD2, CHD6, CHD7, CHMP2A, CHN2, CHRM3, CHRM5, CHRNA10, CHST10, CHSY1, CHURC1-FNTB, CIMIP1, CIMIP2C, CKAP2, CLASP2, CLCC1, CLEC4M, CLGN, CLK2, CLMB, CLNK, CLPP, CLPTM1, CLRN2, CLYBL, CMKLR2, CMTM8, CMTR1, CMYA5, CNGB3, CNIH3, CNOT3, CNPY3, CNTFR, CNTNAP5, COBL, COG1, COG2, COG3, COG4, COG7, COL14A1, COL22A1, COL23A1, COL2A1, COLGALT2, COLQ, COPS6, COPS7B, COQ4, CORO2B, COX10, COX16, CPA4, CPNE2, CPS1, CPSF6, CRCP, CREM, CRIM1, CRMP1, CRTAC1, CRTAP, CRY2, CRYBB1, CSDE1, CSK, CSMD2, CSNK2A2, CSRNP2, CSTF2, CSTF3, CTC1, CTNNBL1, CTPS1, CTR9, CTSE, CTSH, CUBN, CUZD1, CXCL12, CXCL13, CXCR1, CXorf66, CYP11A1, CYP1A1, CYP27A1, CYP2A6, CYRIB, DAPP1, DBF4, DBP, DCAF17, DCAF7, DCAF8L2, DCBLD1, DCP1A, DCT, DCTN1, DCTN2, DCUN1D1, DCX, DDR2, DDX1, DDX23, DDX31, DDX52, DDX55, DENND2D, DENND4A, DET1, DGKB, DGKE, DGUOK, DHRS12, DHRS7C, DHX30, DHX32, DHX38, DIS3, DKKL1, DLG5, DLGAP5, DMXL2, DNAAF10, DNAH11, DNAH12, DNAH2, DNAH8, DNAJB1, DNAJB6, DNAJC10, DNMT3B, DOCK10, DOCK3, DOCK4, DOK5, DOP1A, DPF3, DQX1, DRC10, DRC11, DRC3, DSCAML1, DST, DUSP16, DYM, E2F3, E2F4, ECE1, ECI2, EDA, EDDM3A, EDN3, EEF2K, EFCAB14, EFCAB6, EFHD1, EFNB2, EGF, EGR2, EIF2S2, EIF3B, EIF3C, EIF3F, EIF3K, EIF4A1, EIF4E, EIF5A, ELAVL4, ELMOD1, ELMOD3, ELOA, EMILIN2, EML1, EML5, EML6, EMP2, ENO1, ENOSF1, ENOX2, ENPP1, ENPP6, ENTPD4, EPAS1, EPB41L2, EPB41L4B, EPDR1, EPHX2, ERCC4, ERI3, ERICH6B, ERVFRD-1, ESCO1, ETS2, ETV3, ETV5, EVA1C, EXD2, EXOC2, EXOC8, EXT2, EYA1, EYA2, EZH2, F2R, FAAH2, FAM110B, FAM149B1, FAM151A, FAM156A, FAM171A2, FAM194C, FAM199X, FAM209A, FAM234B, FANCC, FARSA, FAT1, FAT3, FAXDC2, FBN2, FBP2, FBXO36, FETUB, FGD5, FGF7, FGFR2, FGR, FHIP1B, FHOD3, FIBCD1, FIGN, FILIP1, FKBP9, FLNB, FLT1, FLVCR2, FLYWCH1, FMN1, FMO1, FNDC1, FNDC3A, FNDC8, FNTB, FREM1, FRMD4B, FRMD7, FRMPD2, FRYL, FSIP1, FST, FSTL4, FTSJ1, FTSJ3, FUBP3, FUT9, FXR1, FXYD5, FXYD6, FXYD7, FYN, G2E3, G3BP2, GABRB3, GABRR1, GALNT10, GALNT12, GALNT2, GALNT5, GALNT6, GALNT8, GAN, GAREM1, GARIN3, GAS7, GBA1, GBP6, GCNT7, GDAP1L1, GDPD3, GEM, GGT7, GINS4, GJB7, GK5, GLDN, GLIS1, GLP2R, GLRX, GLRX3, GLS2, GLT6D1, GLT8D2, GLUL, GM2A, GMPS, GNA12, GNG5, GNPDA1, GOLGA8A, GOLGB1, GOLPH3L, GOLT1B, GOSR2, GOT1L1, GPA33, GPATCH4, GPC3, GPC6, GPCPD1, GPHN, GPR107, GPR119, GPR139, GPR143, GPR156, GPR176, GPR18, GPR26, GPR68, GPR83, GPR84, GPRC5A, GPRIN2, GPSM2, GPT2, GRAMD1B, GREB1, GREB1L, GRIA1, GRIN2A, GRIN2B, GRIPAP1, GRK7, GSK3A, GSK3B, GTF2H3, GTF2H5, GTF2IRD2, GTF3C1, GTPBP10, GTSF1L, GUCA1B, GUCY2C, GUSB, H1-6, HCAR2, HCAR3, HCN4, HDAC3, HDAC8, HDDC2, HDHD2, HDX, HEATR1, HECTD1, HECW1, HEG1, HHIPL2, HIPK2, HIVEP1, HIVEP2, HJURP, HJV, HK1, HKDC1, HLCS, HMBS, HMGCS2, HMHB1, HNRNPCL1, HNRNPL, HOMEZ, HOXA1, HOXB9, HPGDS, HRH1, HRH2, HRH4, HS6ST2, HSPA12A, HSPA14, HSPA6, HTR2A, HTRA1, HTRA2, HTRA3, HUNK, HUS1, HVCN1, HYDIN, HYKK, IARS1, ICA1, ICAM5, IDH3A, IDH3B, IFFO2, IFI27L1, IFT43, IFT88, IGFBP3, IGFBP4, IGSF21, IGSF3, IGSF5, IGSF9B, IKZF3, IL16, IL17RA, IL22, IL2RA, IL31RA, ILKAP, ING5, INPP5J, IQCF1, IQCN, IQGAP2, IREB2, ITCH, ITGA6, ITGA9, ITGB1BP1, ITGB6, ITGB8, ITIH1, ITIH5, ITIH6, ITPR1, ITPR3, ITSN1, IVD, JAK1, JAM3, JDP2, JHY, JOSD1, KAT2B, KCNA10, KCNC4, KCND2, KCNG1, KCNIP1, KCNJ10, KCNJ16, KCNJ2, KCNK5, KCNK9, KCNMA1, KCTD1, KCTD10, KDELR1, KDM5A, KDM5C, KDM6A, KDM8, KIAA0040, KIAA1191, KIAA1549, KIAA1755, KIF16B, KIF1B, KIF23, KIF2B, KIFBP, KIR3DL3, KIRREL1, KLF12, KLF7, KLF8, KLHDC10, KLHL13, KLHL28, KLHL3, KLHL6, KLRG2, KMO, KMT5B, KRT222, KRT6A, KRT72, KRT8, KRTAP4-6, KRTAP5-9, KSR1, L2HGDH, LAMB1, LAMTOR3, LANCL2, LANCL3, LAPTM4B, LARP4B, LBH, LBP, LBR, LCMT1, LCT, LDAH, LDLRAD3, LDLRAD4, LEMD2, LEPROTL1, LGALS8, LGI3, LGMN, LILRA2, LIMD1, LIPG, LIX1, LMOD3, LPA, LPAR3, LPIN1, LPL, LPP, LPXN, LRP8, LRRC20, LRRC27, LRRC37A2, LRRC37B, LRRC66, LRRC7, LRRC75A, LSG1, LSM6, LTAP1, LTF, LUC7L3, LUZP1, LVRN, LY86, LYRM4, LYRM7, LYSMD4, MACO1, MACROH2A1, MAMLD1, MAN1C1, MANBAL, MAP1LC3C, MAP3K15, MAP3K3, MAP4K4, MAP4K5, MAP6, MAP7D3, MAPK8IP1, MAPKAPK3, MAPRE2, MARF1, MAT2B, MATK, MATN1, MAX, MBD6, MBOAT2, MBTPS1, MC2R, MCC, MCF2L2, MCM7, MCM8, MDC1, MECR, MED12, MEF2A, METAP1, METTL1, METTL25B, METTL6, MFAP3L, MFSD6, MGST2, MICAL2, MICU1, MINAR1, MIPEP, MIPOL1, MKS1, MLANA, MMAB, MMP19, MMP24, MMS19, MON1A, MORF4L2, MORN5, MPC2, MPHOSPH10, MPL, MPP4, MRNIP, MRPL1, MRPL19, MRPL21, MRPL24, MRPL27, MRPL35, MRPL40, MRPL43, MRPS14, MRPS15, MRPS16, MRPS5, MRPS6, MRPS9, MSH5, MSI1, MSRA, MSTO1, MSX2, MTCL1, MTERF4, MTF1, MTHFD1, MTHFSD, MTM1, MTMR11, MTMR2, MTMR7, MTOR, MTRF1, MVB12B, MXD1, MYC, MYH13, MYH15, MYLK4, MYO1D, MYO1E, MYO1H, MYO5A, MYO5B, MYO5C, MYOC, MYOF, MYOT, MZT2A, NAA50, NACA, NAP1L4, NAPB, NAV3, NAXE, NBAS, NBPF10, NBPF3, NCEH1, NCF1, NCF4, NCOR1, NCSTN, NDRG1, NDUFA10, NDUFAF6, NDUFAF7, NEB, NEBL, NECAB1, NECAP1, NECTIN1, NEIL2, NEIL3, NENF, NET1, NETO2, NEURL1, NFE2L2, NFIA, NFKB1, NFS1, NHSL2, NID1, NID2, NIPAL3, NIPSNAP3B, NISCH, NLE1, NLGN4X, NLRP10, NLRP11, NLRP3, NMNAT2, NMNAT3, NOLC1, NOM1, NOP14, NOP56, NOTCH2, NOX3, NOXRED1, NPRL2, NPTN, NPTX2, NR1H3, NR2E1, NR3C1, NR3C2, NREP, NRP2, NSD2, NSDHL, NSG2, NT5C2, NT5DC1, NTN4, NTPCR, NUAK1, NUDT10, NUDT4, NUDT4B, NUMA1, NUP133, NUP35, NUP50, NUP88, NUP93, NXNL2, NYAP1, OCRL, ODC1, ODF2L, OPCML, OPHN1, OPN1SW, OR2A1, OR2A42, OR2K2, OR7A17, OSBPL5, OTUD3, OTUD4, OVOL2, P2RX3, P2RX7, P2RY1, PAAF1, PABPC1L, PABPC5, PAH, PAK3, PAK5, PALM2AKAP2, PANK1, PANX1, PAPOLA, PARP14, PAX6, PBX1, PCBP2, PCGF1, PCID2, PCNX2, PCSK6, PCSK7, PDAP1, PDCD11, PDE8A, PDE8B, PDE9A, PDGFRA, PDGFRB, PDHA2, PDPR, PDRG1, PDS5B, PDZRN3, PDZRN4, PEG3, PELI2, PEMT, PER3, PET117, PEX13, PFKFB2, PGA3, PGA5, PGBD2, PGBD5, PGC, PGM1, PHACTR1, PHB1, PHF21B, PHF8, PHKB, PHLPP2, PHYHD1, PI4KB, PIGR, PIGU, PIK3C2B, PIK3R3, PIP4K2B, PIP4P1, PITPNB, PITPNM3, PITRM1, PJA1, PKD2L1, PKP4, PLA1A, PLA2G4E, PLA2G5, PLB1, PLCB4, PLCD4, PLCE1, PLD1, PLD5, PLEKHA2, PLEKHG1, PLEKHG4B, PLEKHG7, PLEKHM2, PLEKHM3, PLEKHO2, PLEKHS1, PLIN2, PLS3, PLXDC1, PLXNA2, PLXNA4, PM20D1, PMEPA1, PMM2, PNO1, PNPLA8, POGZ, POLA2, POLD3, POLI, POLR1A, POLR2F, POLR3GL, POMK, POU2F1, POU4F2, PPA2, PPARGC1B, PPFIBP1, PPFIBP2, PPIC, PPM1K, PPP1R12B, PPP1R14D, PPP1R1B, PPP1R2, PPP1R8, PPP1R9A, PPP2R2D, PPP2R5D, PPP4R1, PPP5C, PPT1, PRCC, PRDM2, PRDM6, PREP, PRH1, PRKAA2, PRKACB, PRKAR2B, PRKCQ, PRMT8, PRNP, PROM1, PROX1, PRPF18, PRPF38B, PRPF39, PRPF40A, PRR15L, PRRC2B, PRRX1, PRSS23, PRSS35, PRSS48, PSAT1, PSD4, PSEN2, PSMB3, PSMB4, PSMB9, PSMD13, PSMD2, PSMD3, PSMF1, PTBP2, PTCHD1, PTDSS1, PTGER2, PTGFRN, PTGIS, PTN, PTPN14, PTPN3, PTPRR, PUDP, PUM1, PUS1, PVR, PXDC1, PXN, PXYLP1, PYGO1, PYY, QSOX1, RAB11FIP1, RAB11FIP5, RAB15, RAB24, RAB2A, RAB2B, RAB3GAP2, RAB5C, RAD51D, RAD54L, RANBP2, RAPGEF2, RAPGEFL1, RASL11B, RASSF2, RBBP5, RBM14, RBM14-RBM4, RBM19, RBM39, RBM5, RBMX, RBPMS, RCAN1, RCC2, RCSD1, RCVRN, RDH10, RDH12, REC114, REC8, RECK, REEP1, REG4, REN, RETREG2, RFFL, RFPL1, RFPL2, RFT1, RFX3, RFX8, RGMB, RGS20, RGS6, RGS8, RGS9, RHBDD2, RHCG, RHOC, RHOG, RHOQ, RIMKLB, RING1, RIPK1, RMC1, RMI1, RNASEH1, RNF10, RNF128, RNF145, RNF152, RNF167, RNF187, RNF214, RNF217, RNF41, RNFT2, RNGTT, ROMO1, ROPN1L, ROR1, RORC, RPAIN, RPH3A, RPL13, RPL21, RPL3, RPN2, RPP38, RPRD1A, RPRD1B, RPS14, RPS24, RPS6KA5, RSPO1, RTF2, RTP1, RTP2, RUBCN, RUFY2, RUFY4, RUMY1, RXYLT1, RYR2, RYR3, SAG, SALL1, SAMD4A, SASH3, SCAF4, SCAMP3, SCFD1, SCIN, SCLT1, SCN8A, SCNM1, SCRN1, SCTR, SCYL3, SDHA, SDHB, SDR9C7, SEC13, SEC16B, SEC23IP, SEC31B, SEL1L, SEPHS2, SERINC4, SERPINA1, SERPINA3, SERPINB5, SERPINE2, SERTAD2, SETBP1, SETD3, SEZ6, SF1, SGK2, SGMS2, SGO1, SGSM2, SGTB, SH2D1B, SH3BGR, SH3BP5, SHB, SHLD2, SHOC2, SIAH2, SIGLEC1, SIGLEC9, SIMC1, SINHCAF, SIPA1L1, SIPA1L2, SLA, SLA2, SLBP, SLC12A2, SLC12A6, SLC14A2, SLC16A7, SLC1A3, SLC1A4, SLC20A1, SLC22A4, SLC22A8, SLC23A2, SLC25A21, SLC25A5, SLC26A4, SLC27A5, SLC29A3, SLC2A1, SLC2A9, SLC30A7, SLC35A1, SLC35A4, SLC35B3, SLC35H1, SLC37A1, SLC39A12, SLC47A1, SLC4A5, SLC4A7, SLC5A11, SLC5A9, SLC66A2, SLC6A2, SLC6A5, SLC71A2, SLC7A1, SLC7A6, SLC7A9, SLC9A2, SLC9A7, SLC9A9, SLCO1B3, SLCO3A1, SLCO4C1, SLITRK3, SLX4IP, SMAD1, SMAD3, SMAD4, SMAD5, SMAD7, SMARCAD1, SMARCAL1, SMC6, SMCHD1, SMG7, SMIM7, SMN1, SMN2, SMOC1, SMOC2, SMYD2, SMYD3, SNCAIP, SNRNP35, SNX19, SOCS5, SOD2, SON, SORBS2, SORL1, SORT1, SOS2, SOX5, SPARC, SPART, SPATA31A6, SPATA46, SPDYE1, SPDYE6, SPECC1, SPMIP2, SPMIP5, SPON1, SPRING1, SPRTN, SPRYD3, SRD5A3, SRGAP2, SRGAP2B, SRI, SRRM2, SRRM4, SRXN1, SS18, SSR2, SSRP1, SSX7, ST6GALNAC5, ST8SIA2, ST8SIA5, ST8SIA6, STAB2, STAMBP, STARD5, STARD9, STAU1, STEAP3, STING1, STK17B, STK39, STOML3, STON2, STOX1, STOX2, STPG1, STPG2, STX6, SUB1, SUCO, SUMF1, SUMO1, SUPT6H, SV2A, SV2C, SVIL, SWT1, SYAP1, SYCE1L, SYF2, SYN3, SYNE3, SYNGAP1, SYNJ1, SYNPR, SYPL2, SYT17, TAB2, TACC1, TACR1, TAF1A, TAFA1, TANC1, TAP1, TARDBP, TARS3, TASOR2, TBC1D20, TBC1D22A, TBC1D26, TBCEL, TBX19, TBXAS1, TC2N, TCEAL9, TCF7L2, TCN2, TCTN1, TCTN3, TDRD1, TEF, TEKT5, TENM2, TENT4A, TENT4B, TESC, TESK1, TET2, TEX2, TEX261, TEX264, TEX36, TFAP4, TG, TGDS, TGFB3, TGIF2, THADA, THBS4, THOC5, THTPA, TIGD7, TIMD4, TIMELESS, TIRAP, TKFC, TLN2, TM9SF1, TMA16, TMCO1, TMCO6, TMED3, TMEM131L, TMEM139, TMEM150C, TMEM163, TMEM164, TMEM178A, TMEM185A, TMEM205, TMEM229B, TMEM231, TMEM243, TMEM26, TMEM39B, TMEM45A, TMEM98, TMOD4, TMPRSS3, TMPRSS5, TMTC4, TNFRSF10B, TNFRSF19, TNN, TNPO3, TNS1, TNS3, TOE1, TP53BP2, TP53RK, TPCN2, TPD52L1, TPP1, TPRG1, TPTE, TRA2B, TRABD2A, TRAF5, TRAIP, TRAM2, TRANK1, TRAPPC10, TRAPPC6B, TRIB1, TRIM25, TRIM27, TRIM28, TRIM3, TRIM32, TRIM39, TRIM39-RPP21, TRIM4, TRIM55, TRIM58, TRIM64C, TRIM67, TRIM9, TRIO, TRMT44, TRMT6, TRPC1, TRPM1, TRPM6, TRPM7, TRPV3, TRPV4, TRRAP, TSC22D1, TSHZ3, TSPAN18, TSPAN19, TSPAN5, TTF2, TTI2, TTLL13, TTLL2, TTLL9, TTN, TTR, TUB, TUBA1C, TUBA3E, TUBGCP4, TUFT1, TUSC2, TXLNB, TXNDC5, TXNDC9, TXNL1, TYSND1, U2AF1L4, UBE2F, UBE2L6, UBE2QL1, UBE2V2, UBFD1, UBR4, UBR7, UBTD2, UBXN10, UBXN2B, UCP2, UGDH, ULBP3, UNC5C, UNC79, UNC80, UPF3B, UQCC1, URB2, UROS, USB1, USH2A, USP12, USP17L2, USP2, USP22, USP24, USP27X, USP31, USP39, USP7, USPL1, UST, UTRN, UXT, VAC14, VANGL1, VANGL2, VASH2, VASP, VCAN, VCL, VDAC1, VEGFA, VIPAS39, VKORC1L1, VPS26B, VPS37A, VPS37C, VPS53, VSTM2B, WAC, WARS1, WARS2, WASF2, WASHC3, WBP4, WDR25, WDR26, WDR3, WDR33, WDR7, WDR82, WDR87, WDR91, WIF1, WIPF1, WNK1, WNT5B, WRN, WRNIP1, WSCD1, WWOX, WWP2, XKR9, XPO1, XRN2, XYLT1, YBX1, YPEL5, YTHDF1, ZBED3, ZBTB10, ZBTB2, ZBTB37, ZBTB40, ZC2HC1C, ZCCHC12, ZDHHC3, ZDHHC5, ZDHHC9, ZFAT, ZFP62, ZFYVE1, ZFYVE19, ZFYVE27, ZIM2, ZKSCAN2, ZKSCAN3, ZMYND8, ZNF112, ZNF121, ZNF135, ZNF140, ZNF141, ZNF232, ZNF280B, ZNF331, ZNF34, ZNF354C, ZNF362, ZNF385C, ZNF394, ZNF436, ZNF438, ZNF441, ZNF445, ZNF461, ZNF462, ZNF473, ZNF484, ZNF516, ZNF518A, ZNF521, ZNF569, ZNF577, ZNF585A, ZNF589, ZNF600, ZNF611, ZNF614, ZNF616, ZNF624, ZNF667, ZNF672, ZNF717, ZNF780B, ZNF792, ZNF799, ZNF8, ZNF831, ZNF841, ZNF845, ZNF850, ZNF860, ZNF879, ZNG1B, ZSCAN18, ZSCAN23, ZSCAN31, ZSWIM3, ZZZ3
Column: oncotarget-05-6338-s003.xlsx-siRNF2-Hypomethylated_genes
Caption: window was measured. Genes with differentially methylated promoters in each sample are listed in **Supplementary Table 2**

Genes (873): AASS, ABCA12, ABCA5, ABCG5, ABHD10, ABLIM3, ABRAXAS2, ACAD8, ACAT2, ACBD5, ACCSL, ACLY, ACOT9, ACP1, ACP3, ACSL5, ACTR10, ACYP1, ADAM21, ADAM22, ADAMTS18, ADAMTS19, ADAMTS20, ADAMTS5, ADGRE1, ADGRF5, ADK, ADPGK, AGR3, AHI1, ALG9, AMD1, AMMECR1, AMPD1, ANKFN1, ANKRD30BL, ANKRD42, ANO3, ANXA11, AP1AR, APBB1IP, APOL5, APOOL, APPL1, AQP12B, AR, ARF4, ARHGAP24, ARL5A, ARL5B, ARL8A, ARL9, ARMH1, AS3MT, ASB1, ASB14, ASB9, ASCC3, ATAD2, ATF6, ATG16L1, ATG4C, ATP10D, ATP23, ATP5MF, ATP5MJ, ATP5MK, ATP6V0E1, ATP6V1B1, ATP6V1C1, ATRNL1, ATRX, ATXN7, ATXN7L3B, B3GALNT1, B4GALT1, BAG4, BAGE3, BAGE4, BAGE5, BBX, BCAS2, BCAT2, BCL2A1, BHMT2, BLOC1S5, BMAL2, BNIP1, BPIFC, BRINP3, BRIP1, BRK1, BSPRY, BTAF1, BYSL, C19orf12, C19orf38, C1orf185, C1orf52, C1orf87, C3orf52, C5orf46, CA5B, CACNB4, CACNG3, CACNG7, CAD, CALCRL, CALD1, CAMKMT, CAP1, CAPRIN1, CAPRIN2, CAPZA2, CASD1, CASK, CASP10, CASP6, CBR3, CBR4, CC2D2A, CCDC117, CCDC146, CCDC25, CCDC66, CCDC8, CCZ1, CD163L1, CD2, CD2BP2, CD302, CDADC1, CDC40, CDC45, CDC50A, CDC5L, CDCA5, CDH19, CDK7, CDK8, CENPK, CENPT, CEP128, CEP57, CEP76, CEP78, CERS4, CFAP157, CFAP206, CFAP298, CFAP43, CFAP91, CFHR3, CHI3L1, CHMP4C, CHMP5, CILP, CKAP2L, CLCN1, CLDN20, CLDND1, CLIC5, CLOCK, CLU, CNDP2, CNN3, CNTROB, COBLL1, COG6, COL15A1, COL28A1, COL5A2, COL6A6, COL9A1, CPAP, CPE, CPEB2, CREB3L3, CREBL2, CRYBB2, CTAGE9, CTNNB1, CTSC, CTSO, CTSS, CTSV, CWC22, CWC27, CXADR, CXorf58, CYB5R4, CYFIP2, CYP24A1, DAB2, DAPL1, DARS2, DBNL, DCK, DDAH1, DDN, DDRGK1, DDX60, DEF6, DEFB119, DGKH, DGKI, DGKK, DHRS9, DLD, DNAAF2, DNAAF8, DNAH6, DNAI4, DNAJA1, DNAJB14, DNAJB4, DNAJC11, DNAJC15, DNAJC17, DNAJC5B, DNAJC6, DOCK8, DPYS, DSC2, DSTN, DTX4, DYDC1, DYNC1LI1, DYNC2H1, DZANK1, EAPP, EDEM3, EDNRA, EFCAB5, EFHB, EIF2AK4, EIF3E, EIF5A2, EIF5B, ELOVL7, ELP3, ENHO, ENPP3, ENTPD7, EPC1, EPHA3, EPHA6, ERCC6L2, ERICH5, ERVV-1, EXOC1, EZR, FAM124A, FAM229B, FAM241A, FAM76B, FAM81A, FANCM, FAR2, FARSB, FASTKD2, FBN1, FBP1, FBXL3, FBXO47, FBXO48, FBXW10B, FBXW11, FBXW7, FCAR, FGFR1OP2, FOLH1, FOXD1, FREM2, FRZB, FUNDC1, GAB3, GABPB1, GABRG2, GALNT7, GBE1, GCLM, GCOM1, GDAP1, GFOD1, GGA2, GHR, GHRHR, GIMAP1, GIMAP1-GIMAP5, GIMAP6, GIPC2, GJB6, GK, GKN2, GLMN, GLOD5, GOSR1, GPAT4, GPHRB, GPM6B, GPR161, GPR75, GRID2, GRIK2, GRM5, GSG1, GSR, GSTM1, GSTP1, GTF2B, GTF2E2, GTF2H2C, GTF2H2C_2, GXYLT2, GYG1, HAUS1, HAUS3, HCAR1, HCN1, HEMK2, HENMT1, HERC6, HHLA1, HIGD1C, HMBOX1, HMCN1, HMX3, HNF4A, HNRNPK, HS6ST3, HSD17B1, HSD17B7, HTR4, IBTK, IFT122, IGBP1, IGSF9, IKZF2, IL13RA1, IL19, IMMP1L, IMPDH2, IMPG2, INTS7, IQCF6, IQCJ-SCHIP1, IQGAP1, ISM1, ITGA1, ITGA3, ITGA8, ITM2B, KCNH5, KCNIP2, KCNJ5, KCNK13, KCNQ5, KCTD3, KDM1B, KHDC4, KIAA0319, KIF11, KIF18B, KIF20B, KIF21A, KIF22, KIFAP3, KL, KLLN, KMT2E, KRT32, KRT6C, KY, LARS2, LCA5L, LCP1, LETM1, LETM2, LGALS13, LHFPL6, LIPI, LIPT1, LIX1L, LRP11, LRRC19, LRRC28, LRRC3B, LRRC49, LRRCC1, LRRFIP2, LRTOMT, LSAMP, LSM14A, LSM3, LTV1, LURAP1L, LYG1, MACC1, MAGEB2, MAGT1, MALL, MAN2A2, MANEA, MAP2K5, MAP3K1, MAP4K1, MAPK14, MAPRE3, MBD2, MBIP, MBOAT1, MBTPS2, MCEE, MCUB, MED1, MEGF9, MFAP1, MFSD11, MFSD8, MGA, MIB1, MICALL1, MLF1, MLH1, MLIP, MLKL, MMP11, MMP2, MMP20, MNS1, MOB3B, MOSMO, MPC1, MPHOSPH6, MRAP2, MRPL11, MRPL3, MRPL50, MSANTD3, MSL1, MSL3, MSN, MTBP, MTMR6, MTMR8, MUC17, MXI1, MYCBP2, MYL7, MYPN, NAB1, NACC2, NADK2, NALCN, NAT10, NBL1, NCAPG2, NCOA4, NDUFA12, NDUFAF5, NEK11, NEXN, NFATC4, NFX1, NGB, NHSL1, NIPAL4, NKTR, NLN, NLRP9, NOA1, NOMO2, NOS3, NOVA2, NOX4, NPC1L1, NPTXR, NR1D2, NR4A1, NRDC, NRDE2, NSMCE1, NT5C1A, NT5C3A, NT5DC3, NUDT2, NUDT9, NUMB, NUP62CL, NXF3, OASL, OCIAD1, ODR4, ONECUT1, OPN1LW, OPRK1, OPRL1, OR4D6, OR51B5, OR5M10, OR8U8, ORC2, ORC3, OSBPL11, OTC, OXCT1, OXSR1, PAK1, PAN3, PAPPA2, PBLD, PCSK1, PDCD2, PDCD2L, PDE7A, PDK3, PFDN1, PGGT1B, PGLYRP2, PHAX, PHF11, PHKA1, PI4K2A, PIGF, PILRB, PIP4K2C, PITPNA, PIWIL4, PLA2G10, PLA2G2F, PLA2G4F, PLA2G6, PLAA, PLAAT3, PLCH1, PLK4, PLPP1, PLPPR5, POFUT4, POLB, POLK, POLR3F, POLR3G, POPDC1, POPDC2, POT1, PPARGC1A, PPEF2, PPFIA2, PPIG, PPIP5K1, PPP4R3A, PPP6C, PRDM5, PRDM7, PRDX4, PREPL, PREX2, PRG3, PRIMPOL, PRKAG3, PRKCG, PRKG1, PROX2, PRPF3, PRPS1, PRSS54, PSG9, PSME4, PSMG2, PTPN13, PTPN5, PTPRD, PTRH2, PTX3, PXK, PYROXD1, PYROXD2, QDPR, RAB11FIP2, RAB36, RAB4A, RACGAP1, RAD9B, RAI2, RALYL, RASEF, RB1CC1, RBBP8, RBL2, RBM25, RBM41, RBM7, RCOR3, REL, REPS1, RGL2, RGSL1, RHBDD1, RHOA, RHOBTB1, RIMS1, RIPOR2, RMDN3, RNF17, RNF38, RNF43, RNF8, RNFT1, RNLS, RNMT, RPF2, RPL15, RPS23, RPS6KL1, RRAS2, RRH, RRN3, RSL1D1, RSL24D1, RUNDC3B, RUVBL1, RUVBL2, SAMD3, SAMSN1, SAP18, SARNP, SASS6, SCD5, SCGB1A1, SCHIP1, SDAD1, SDSL, SEMA3C, SEMA3D, SEMA3F, SENP1, SENP8, SEPHS1, SEPSECS, SERGEF, SERINC1, SERPINB13, SERPINB8, SFT2D2, SGCD, SGPL1, SGPP2, SH3BGRL, SH3GL2, SH3GL3, SHCBP1, SHISA9, SHROOM4, SIDT1, SKAP2, SKIC3, SLC15A2, SLC15A5, SLC16A2, SLC17A2, SLC24A1, SLC25A13, SLC25A15, SLC25A40, SLC25A46, SLC27A4, SLC31A1, SLC33A1, SLC35F5, SLC36A2, SLC38A12, SLC39A10, SLC4A10, SLC6A16, SLCO2A1, SLF1, SLF2, SLFN11, SLIT2, SLK, SMAD2, SMAP1, SMC1B, SMC4, SMCO1, SMIM14, SMURF1, SNAPC1, SNAPC3, SNX11, SNX14, SNX18, SOD1, SP140L, SP3, SPAG5, SPEF2, SPG21, SPIC, SPOCK1, SPTLC3, SPTSSB, SREK1IP1, SRP14, SRRM3, ST3GAL5, STAT4, STRAP, STRIP2, STT3B, STX3, STXBP6, STYK1, SUCLG2, SULT1B1, SULT2A1, SUN3, SUPT5H, SUSD4, TAF15, TAGLN3, TAT, TATDN1, TAX1BP1, TBC1D23, TBC1D8B, TBCC, TBPL1, TBPL2, TBX20, TCP11L2, TDP1, TDRD3, TEFM, TENT5D, TESPA1, TET1, TEX11, TFB1M, TGFA, TIMM17B, TLK1, TM9SF3, TMC7, TMED8, TMEM130, TMEM156, TMEM196, TMEM68, TMEM74, TMEM87B, TMIGD1, TMUB2, TNIK, TOGARAM1, TOP1, TOP6BL, TOR1AIP1, TOR1AIP2, TPD52, TPMT, TRAK2, TRAPPC11, TRAPPC13, TRHDE, TRIM13, TRIM29, TRIM49, TRIM59, TRIP11, TRNT1, TRPC6, TSGA13, TSLIG2, TTBK2, TTC1, TTC23, TUBA4B, TWSG1, TXNRD3, UBN2, UBR2, UCP3, UGGT2, UGT1A10, UGT1A5, UGT1A6, UGT1A7, UGT1A8, UGT1A9, UNC13C, UPP2, UQCRH, URI1, USO1, USP33, USP37, USP54, VCAM1, VCPIP1, VEGFC, VEGFD, VEPH1, VPREB3, VPS29, VRK1, VSTM4, VWC2L, WASHC1, WASL, WBP2NL, WDFY1, WDFY2, WDR17, WDR19, WDR31, WDR55, WDR64, WDR89, WFDC11, WSB2, WWP1, XK, XKR8, XPNPEP3, XTBD1, YIPF6, YWHAQ, YWHAZ, ZBTB5, ZC3H12C, ZC3H6, ZC3H8, ZC4H2, ZCCHC10, ZCCHC2, ZCCHC9, ZCWPW1, ZFC3H1, ZFP30, ZFP90, ZMPSTE24, ZMYM5, ZMYM6, ZNF10, ZNF12, ZNF180, ZNF268, ZNF318, ZNF366, ZNF367, ZNF382, ZNF410, ZNF468, ZNF525, ZNF526, ZNF571, ZNF597, ZNF619, ZNF626, ZNF627, ZNF681, ZNF76, ZNF766, ZNF774, ZNF776, ZNF780A, ZNF804A, ZNF880, ZPLD1, ZRSR2
Column: oncotarget-05-6338-s003.xlsx-siRNF2-Hypermethylated_genes
Caption: window was measured. Genes with differentially methylated promoters in each sample are listed in **Supplementary Table 2**

Genes (209): ABAT, ABCA4, ABCG1, ACHE, ADGRL4, ADNP, ANKRD6, ANO8, AP1S1, APOBEC3C, ARFGAP3, ARHGAP33, ARHGAP36, ARL4C, ARMCX5, ARMCX5-GPRASP2, ATP6V0A4, B3GALT5, BMERB1, BORCS6, BRD4, BTBD9, CAMP, CAMSAP1, CASP7, CCDC120, CCDC85B, CCL24, CDCP2, CDRT15, CELSR2, CES2, CHMP1A, CHODL, CHRNB2, CHUK, CLEC3B, CLIC6, CLIP4, CNTNAP5, COMMD2, CORO7, CORO7-PAM16, CPNE9, CRYBB1, CTSE, DENND2D, DHRS2, DNASE2, DQX1, DUSP21, EIF2AK2, ELMO1, ENO4, FAM135A, FAM151A, FAM171A2, FAM186A, FAM209A, FARSA, FBXO28, FGFR3, FIBP, FOXL2NB, FOXP2, FSTL1, FXYD5, FYN, GAS7, GEMIN6, GIMAP7, GK3, GLP2R, GLT6D1, GNPDA1, GPR119, GPR83, GRB10, GTSF1L, GUCA1B, H1-6, HCAR2, HCAR3, HDX, HMHB1, HRH2, HSPA6, HTRA2, ICAM5, IFT27, IGFBP3, IGSF5, IL1B, IL1RAPL2, IL22, IL34, INTS2, ITIH1, ITIH3, ITIH5, KCNMA1, KIR3DL2, KNCN, KRTAP5-9, LCP2, LY86, LYPD3, MADD, MAP1LC3B2, MAPK8IP1, MATCAP2, MGST2, MKX, MPG, MRC2, MRPL43, MRPS14, MRPS21, MTPAP, MUSTN1, MYG1, MYOM2, NCR3, NDUFC2, NDUFC2-KCTD14, NDUFS2, NENF, NET1, NGFR, NLRP3, NXPH4, OR5A1, P2RX3, PACS1, PAK2, PALD1, PGA3, PHACTR3, PHYKPL, PLA2G5, PLD5, POU2F2, PPP1R2C, PRAF2, PRKACB, PRPH2, PTGES2, PTH2, PTPRR, PUF60, PXN, PXYLP1, RAB2B, RAP1A, RASL11B, RHBDF2, RNPEPL1, RPP14, RTP1, SCAMP3, SCN4B, SCN8A, SDHAF4, SERPINA1, SERPINA3, SLA2, SLC13A3, SLC25A25, SLC26A4, SLC30A4, SLC35A4, SLC41A3, SLC45A2, SLC9B1, SMDT1, SNX10, SOD3, SPECC1, SPRN, SSH1, SSX7, STXBP2, SUN5, TBX19, TCEAL7, TIMM29, TIRAP, TMPRSS3, TPM2, TRPV4, TTC7A, TTLL11, UCN3, USP17L2, VPS29, VSX1, VTCN1, XRCC1, YIPF2, ZCCHC13, ZFP92, ZNF441, ZNF576, ZNF763, ZNF799, ZP3, ZSCAN23, ZSCAN31, ZSCAN5A
Column: oncotarget-05-6338-s003.xlsx-siEED_RNF2-Hypomethylated_promoters
Caption: window was measured. Genes with differentially methylated promoters in each sample are listed in **Supplementary Table 2**

Genes (94): ACTR3B, AKT3, AMPD1, ARL13B, ATP6V1F, BEND7, BNC1, C10orf105, C1orf35, CACNG7, CAMLG, CARM1, CASS4, CDON, CDYL, CENPT, CIB3, CNTN4, CPAP, CRTAP, CTSV, CX3CR1, DNAAF4, DNAH2, DPYSL5, ECE1, ERICH6, FLYWCH1, GABRG3, GADD45GIP1, GALM, GINS2, GSTP1, GTF2H2C, GTF2H2C_2, HES3, HOXA2, HSPB3, KPNA1, KRTAP19-5, LCK, MAGEB2, MKS1, MR1, MTFR1, MUC1, N4BP1, NCOR1, NDE1, NIPSNAP2, OIP5, OPN1SW, OPTN, OR5M10, PAK3, PAXBP1, PCK2, PIGL, PLEKHA2, PLS1, PPP1R14C, PPP2R2C, PRXL2A, PSEN1, RAD52, RNF222, RSPH14, SCMH1, SGSM3, SHTN1, SNAP23, SNX16, SQOR, SRGN, ST3GAL6, STEAP3, SULT2A1, TAP2, TAX1BP1, TMA7, TMC7, TOE1, TTC24, TWIST1, UBA1, UNC79, VPREB3, WARS1, ZNF383, ZNF600, ZNF619, ZNF639, ZNF681, ZRSR2
Column: oncotarget-05-6338-s003.xlsx-siEED_RNF2-Hypermethylated_promoters
Caption: window was measured. Genes with differentially methylated promoters in each sample are listed in **Supplementary Table 2**

Paper: PMC4171634 (part 5 of 7)
